Paper: PMC9704018
Gene lists read by software from the paper's tables and supplementary files (Rummagene). Names were converted to human gene symbols, whatever the organism studied; row order is not kept.

Column: ijn-17-5641.nxml--Formulation_Code
Caption: Data in **Table 2**  Characterization of CIN-Loaded NiosomesF1F2F3F4F5F6F7F8
Genes (6): F8, F3, F7, ATP5PF, F5, F2
